Paper: PMC11424246
Source: Rummagene, which extracts columns of genes from supplementary tables. Genes are given as human symbols even where the study used another organism, and not in the table's order.

Column: v1.xml-Table_1-Gene
Genes (9): CASR, SPINK1, CFTR, PRSS1, CTRC, UBR1, SBDS, CPA1, CEL
